Paper: PMC13393261
Gene lists read by software from the paper's tables and supplementary files (Rummagene). Names were converted to human gene symbols, whatever the organism studied; row order is not kept.

Column: ADVS-9999-e76702-s001.docx-2-Gene; ADVS-13-e76702-s001.docx-2-Gene
Genes (47): ABCB1, CAD, CBX3, CDK1, CTPS1, DDB1, DNAJA1, EEF2, EIF4A1, FASN, FBL, FLNA, H3C2, HNRNPF, HNRNPM, MAP2K3, MTHFD1, PRDX4, PRKDC, PRMT5, RACK1, RARS1, RPL18A, RPL22, RPL34, RPS24, RPS27A, RPS6, SEPTIN11, SF3A1, SF3B4, SLC25A10, SLC25A3, SLC25A5, SNRPD2, SPTBN1, SRSF11, SRSF2, TDP1, TUBB, TUFM, UBB, UBC, WARS2, XRCC5, XRCC6, YARS1
